Paper: PMC8067344
Source: Rummagene, which extracts columns of genes from supplementary tables. Genes are given as human symbols even where the study used another organism, and not in the table's order.

Column: biomedicines-09-00387.nxml--Antigen
Caption: CD61, CD42b, TdT, and MPO expression. Manufacturer’s characteristics of used antibodies are summarized in **Table 3**  Antibodies for immunophenotypingCD3CD4CD8CD5CD7CD19CD20SmIg-kappa/SmIg-lambda/CD19CD56CD16CD10CD11aCD11bCD11cCD13CD14CD15CD33CD34CD36CD64CD117HLA-DRCD45CD45RACD45R0CD71CD61CD42bTdTMPO
Genes (19): ANPEP CD14 CD19 CD33 CD34 CD36 CD4 CD5 CD7 CD8A FCGR1A FUT4 ITGB3 KIT MME MPO NCAM1 PTPRC TFRC
